Paper: PMC7580382
Source: Rummagene, which extracts columns of genes from supplementary tables. Genes are given as human symbols even where the study used another organism, and not in the table's order.

Column: fendo-11-576632.nxml--MODY_Gene
Caption: or of proteins involved in β cell glucose metabolism such as glucokinase (GCK) (11) (**Table 1**)  Details of MODY genesHNF4AGCKHNF1APDX1HNF1BNEUROD1CELINSABCC8KCNJ11APPL1RFX6GATA6PTF1AEIF2AK3
Genes (15): ABCC8, APPL1, CEL, EIF2AK3, GATA6, GCK, HNF1A, HNF1B, HNF4A, INS, KCNJ11, NEUROD1, PDX1, PTF1A, RFX6
